Paper: PMC10776601 (part 29 of 47)
Source: Rummagene, which extracts columns of genes from supplementary tables. Genes are given as human symbols even where the study used another organism, and not in the table's order.

Column: 41598_2024_51427_MOESM2_ESM.xlsx-12_shMfn1_DMSO_Jensen_Enrichr-Unnamed_68
Caption: DMSO and shMfn1 TMZ cells, respectively, detected in three replicates per condition (Supplementary Dataset **S1**)  Supplementary Dataset S1
Genes (46): ANGPT2, ARPC1B, CALU, CDC42, CDV3, CTSA, CTSB, DBNL, EEF2, EIF2S1, FASN, FLNA, GLG1, GLOD4, GNPTG, GPC6, GRB2, GSR, GSTM2, HEXA, HSP90AB1, IDH1, LTA4H, MAP4, MCAM, NEU1, NUDC, P4HB, PCBP1, PCBP2, PPT1, PPT2, PRDX2, PRDX6, PSAP, PSMA5, PYGB, RPLP0, RPS25, RPS27, RPS28, RPS3, SERPINB6, TCN2, TPD52L2, WDR1

Column: 41598_2024_51427_MOESM2_ESM.xlsx-12_shMfn1_DMSO_Jensen_Enrichr-Unnamed_69
Caption: DMSO and shMfn1 TMZ cells, respectively, detected in three replicates per condition (Supplementary Dataset **S1**)  Supplementary Dataset S1
Genes (45): AKR1B1, ALB, ANXA5, APEX1, ARPC1B, ATP6AP1, CDV3, CLTC, COPE, DDB1, DNAJA2, DYNC1H1, FLNA, FLNB, GNAS, GOT2, GRB2, HARS2, HEXA, HNRNPC, HNRNPK, HSP90B1, HSPA5, HSPA8, IGF2R, ITGB1, LDHB, LTA4H, MAN2B2, MAP4, PCBP2, PGK1, PRDX6, PSMA6, RCC2, RDX, RPL27A, RPLP0, RPS28, RRM1, SNX3, TCN2, TPI1, TPT1, TSPAN4

Column: 41598_2024_51427_MOESM2_ESM.xlsx-12_shMfn1_DMSO_Jensen_Enrichr-Unnamed_70
Caption: DMSO and shMfn1 TMZ cells, respectively, detected in three replicates per condition (Supplementary Dataset **S1**)  Supplementary Dataset S1
Genes (44): ACTL6A, ALB, ANXA5, APOE, ARCN1, ATP6AP1, CLTC, CPE, CTSA, CTSZ, DHFR, EEF2, FASN, GALK1, GNB1, GOT2, GPI, GRB2, HEXA, HMGB1, HNRNPC, HNRNPK, HSP90AB1, HSPA4, HSPA8, LMNB1, MAN2A1, MAPK1, MDH2, NSFL1C, PA2G4, PAICS, PPT1, PSMA3, PSMA5, PSMC1, RAN, RPL15, RPLP0, SNX3, SORT1, SPTBN1, ST3GAL6, STIP1

Column: 41598_2024_51427_MOESM2_ESM.xlsx-12_shMfn1_DMSO_Jensen_Enrichr-Unnamed_71
Caption: DMSO and shMfn1 TMZ cells, respectively, detected in three replicates per condition (Supplementary Dataset **S1**)  Supplementary Dataset S1
Genes (45): ACTL6A, ADAMTS1, AKR1A1, APOE, ATP6AP2, ATXN10, CDK2, CLTC, COL1A1, CPE, CTSA, CXCL10, EIF3A, FLNB, FUBP1, HEXA, HSPA5, HSPA8, HSPE1, LDHA, LDHB, LDLR, LMNB1, MANF, MAP4, MCAM, MGAT5, MSN, PPT1, PRDX6, PSMA4, PSMA6, PSMC2, PSMC5, PYGB, RCC2, RPL27A, RPS2, RPS23, RPS27, RPS27A, SMPD1, SNX12, SORT1, TUBA1C

Column: 41598_2024_51427_MOESM2_ESM.xlsx-12_shMfn1_DMSO_Jensen_Enrichr-Unnamed_72
Caption: DMSO and shMfn1 TMZ cells, respectively, detected in three replicates per condition (Supplementary Dataset **S1**)  Supplementary Dataset S1
Genes (45): AKR1A1, ARPC1B, CACYBP, CCT8, CHSY3, CLTC, COL1A1, CP, CPE, CYCS, FDPS, GANAB, GPC6, GPI, GSR, GSTM2, HINT1, HNRNPF, HSPE1, LAMB2, LDLR, MAN2B1, MANF, MAP4, MARCKS, MCAM, NMT1, PAICS, PSAP, PSMA1, PSMA3, PYGM, QSOX1, RPS20, RPS23, SDCBP, SERPINB6, SMPD1, SNX12, SOD1, SPTBN1, TF, TIMP2, TPP1, VIM

Column: 41598_2024_51427_MOESM2_ESM.xlsx-12_shMfn1_DMSO_Jensen_Enrichr-Unnamed_73
Caption: DMSO and shMfn1 TMZ cells, respectively, detected in three replicates per condition (Supplementary Dataset **S1**)  Supplementary Dataset S1
Genes (41): ALB, APEX1, CALM3, CALU, CCT8, COL1A1, CP, CS, CTSZ, DDB1, ECM1, FABP5, FN1, IGF2R, LDLR, LGALS3BP, MAN2A1, MAN2B1, NEU1, OAF, PSMA4, PYGM, QSOX1, RAB11B, RAC1, RCC2, RPL13A, RPL27A, RPLP0, RPS20, RPS21, SCRG1, SDF4, SNX12, SPTBN1, ST13, TUBA1A, TXNL1, UBE2I, UGP2, VAT1

Column: 41598_2024_51427_MOESM2_ESM.xlsx-12_shMfn1_DMSO_Jensen_Enrichr-Unnamed_74
Caption: DMSO and shMfn1 TMZ cells, respectively, detected in three replicates per condition (Supplementary Dataset **S1**)  Supplementary Dataset S1
Genes (41): AGT, AKR1B1, ALB, API5, ATIC, CAPRIN1, CDK2, CS, CTSD, CYB5A, EDF1, EIF3A, FASN, FN1, GPC6, GPI, GRB2, HEXA, LRRC4B, PA2G4, PPT2, PSAP, PSMA1, PSMA5, PYGM, RAB11B, RAC1, RANBP1, RDX, RPL35A, RPS21, RPS23, RPS26, RPS3, SAE1, SNX12, SPTAN1, SPTBN1, ST3GAL6, TCP1, TUBA1A

Column: 41598_2024_51427_MOESM2_ESM.xlsx-12_shMfn1_DMSO_Jensen_Enrichr-Unnamed_75
Caption: DMSO and shMfn1 TMZ cells, respectively, detected in three replicates per condition (Supplementary Dataset **S1**)  Supplementary Dataset S1
Genes (38): AGRN, AKR1B1, ATIC, CHSY3, CLTC, CSRP1, CTSD, ECM1, EIF2S1, FUS, GALNS, GNPTG, GSR, HNRNPC, HNRNPK, HSPA8, IGF2R, LAMB1, LRRC4B, MCAM, NMT1, NUCB1, OAF, PA2G4, PGK1, PLIN3, PPT1, PRDX6, PSMA2, PSMA6, RPS20, RPS23, RPS26, RPS3A, SYNCRIP, TPT1, TUBA1A, YWHAG

Column: 41598_2024_51427_MOESM2_ESM.xlsx-12_shMfn1_DMSO_Jensen_Enrichr-Unnamed_76
Caption: DMSO and shMfn1 TMZ cells, respectively, detected in three replicates per condition (Supplementary Dataset **S1**)  Supplementary Dataset S1
Genes (39): AGT, ASL, ATIC, CCT4, CSRP1, CTSB, CTSZ, CXCL10, CYCS, EIF5A, FASN, GNAS, GNG12, GNPTG, GPI, HMGB1, HNRNPC, HSPA5, IMPA1, MANF, MSN, NONO, PGM1, PSMA1, PSMA3, RDX, REXO2, RPS23, RPS25, RPS27A, SNX12, SORT1, TCP1, TF, TKT, TSPAN4, TUBB4B, VAT1, YWHAG

Column: 41598_2024_51427_MOESM2_ESM.xlsx-12_shMfn1_DMSO_Jensen_Enrichr-Unnamed_77
Caption: DMSO and shMfn1 TMZ cells, respectively, detected in three replicates per condition (Supplementary Dataset **S1**)  Supplementary Dataset S1
Genes (40): AGA, ATXN10, CALM3, CAPZA1, CBX1, CCT3, COL1A1, CPE, CSRP1, CTSB, CYB5A, DYNC1H1, EEF2, GPI, GSR, HMGB2, HNRNPK, IDH1, IGF2R, IMPA1, LDLR, MARCKS, OAF, PAFAH1B2, PDAP1, PLIN3, PSMA4, PYGB, PYGM, RCC2, RENBP, RPS21, RPS28, SDF4, SGSH, SMPD1, ST3GAL6, STRAP, TCN2, YWHAH

Column: 41598_2024_51427_MOESM2_ESM.xlsx-12_shMfn1_DMSO_Jensen_Enrichr-Unnamed_78
Caption: DMSO and shMfn1 TMZ cells, respectively, detected in three replicates per condition (Supplementary Dataset **S1**)  Supplementary Dataset S1
Genes (37): AKR1B1, CCT2, CD44, CS, CYCS, ECM1, EEF2, FASN, FN1, GLOD4, HNRNPL, HSP90AA1, HSPA5, IMPA1, MAN2B2, PA2G4, PAFAH1B1, PHGDH, PSMA1, RDX, RPS2, RPS20, RPS23, RRM1, SERPINB6, SMPD1, SOD1, SPTBN1, SUGT1, TCN2, TCP1, TF, TIMP2, TKT, TUBA1A, VAT1, YWHAH

Column: 41598_2024_51427_MOESM2_ESM.xlsx-12_shMfn1_DMSO_Jensen_Enrichr-Unnamed_79
Caption: DMSO and shMfn1 TMZ cells, respectively, detected in three replicates per condition (Supplementary Dataset **S1**)  Supplementary Dataset S1
Genes (40): AGRN, ANGPT2, ATIC, BTF3, CLIC4, COL1A1, CP, CYB5A, DHFR, EEF2, ENG, FASN, FUBP1, GALK1, GM2A, GNB1, HMGB1, HSP90AA1, LRRC4B, LSM3, MSN, NUDC, OAF, OLA1, PAFAH1B1, PAFAH1B2, PDCD6IP, PRDX6, PSMA3, QSOX1, RPLP0, RPS26, SERBP1, SMPD1, SORT1, STRAP, TCN2, TIMP2, TPI1, TPP1

Column: 41598_2024_51427_MOESM2_ESM.xlsx-12_shMfn1_DMSO_Jensen_Enrichr-Unnamed_80
Caption: DMSO and shMfn1 TMZ cells, respectively, detected in three replicates per condition (Supplementary Dataset **S1**)  Supplementary Dataset S1
Genes (38): AKR1B1, ALDOC, ANXA2, APEX1, CALU, CCT6A, CSRP1, CXCL10, DBNL, DHFR, EIF3E, ENG, FDPS, GNPTG, GOT1, GRB2, GSTP1, HSP90AA1, HSPA2, HSPA8, IGF2R, LAMC1, MCAM, NSFL1C, PAFAH1B1, PDCD6IP, PPT1, PRDX6, PSMA1, PTPRS, RAC1, RPL27A, SMPD1, TCP1, TIMP2, TPI1, VAT1, YBX1

Column: 41598_2024_51427_MOESM2_ESM.xlsx-12_shMfn1_DMSO_Jensen_Enrichr-Unnamed_81
Caption: DMSO and shMfn1 TMZ cells, respectively, detected in three replicates per condition (Supplementary Dataset **S1**)  Supplementary Dataset S1
Genes (36): ALB, ANXA2, ARCN1, CALM3, CPZ, CTSB, DBNL, EEF1D, ENG, FUS, GNG12, GRB2, HNRNPK, HNRNPL, HSPA8, IMPA1, KRT17, NAPA, NMT1, PAICS, PGAM1, PKLR, PLIN3, PSMC5, RAN, RPL12, RPLP0, RPS25, RPS4X, SDF4, SEMA4B, SORT1, SYNCRIP, TKT, TPI1, TPP1

Column: 41598_2024_51427_MOESM2_ESM.xlsx-12_shMfn1_DMSO_Jensen_Enrichr-Unnamed_82
Caption: DMSO and shMfn1 TMZ cells, respectively, detected in three replicates per condition (Supplementary Dataset **S1**)  Supplementary Dataset S1
Genes (33): ANXA2, ANXA5, CALU, CDV3, CLTC, COPS4, CYCS, FASN, GPS1, GSTP1, H4C1, HNRNPC, HSPA2, HSPA5, IGF2R, IMPA1, ITGB1, MAN2B1, MAPRE1, MARCKS, MCM3, MDH1, PGAM1, RAB11B, RAC1, RCC2, RPS28, SMPD1, SORT1, STX12, SYNCRIP, TKT, YWHAZ

Column: 41598_2024_51427_MOESM2_ESM.xlsx-12_shMfn1_DMSO_Jensen_Enrichr-Unnamed_83
Caption: DMSO and shMfn1 TMZ cells, respectively, detected in three replicates per condition (Supplementary Dataset **S1**)  Supplementary Dataset S1
Genes (35): ALDOC, ANXA5, APEX1, CALM3, CP, CXCL10, FABP5, FSTL1, FUBP1, GOT1, GUSB, H4C1, HNRNPK, IGF2R, LGALS3BP, MCAM, MMP14, OLA1, PAFAH1B2, PCNA, PGAM1, PLAUR, PPT2, RDX, RPL12, RPS20, RPS23, RPS26, SDF4, SERPINB6, TF, TIMP2, TPI1, TUBA1A, YWHAZ

Column: 41598_2024_51427_MOESM2_ESM.xlsx-12_shMfn1_DMSO_Jensen_Enrichr-Unnamed_84
Caption: DMSO and shMfn1 TMZ cells, respectively, detected in three replicates per condition (Supplementary Dataset **S1**)  Supplementary Dataset S1
Genes (37): AGRN, AKR1B1, ALB, ANXA5, CA6, CAPRIN1, CTSD, DBNL, DCT, DDB1, ENG, FASN, GPI, GPS1, GSTP1, HNRNPK, IGF2R, IMPDH2, MAPRE1, MDH2, MMP14, MSN, NME1, NMT1, NRP2, NSFL1C, P4HB, PAFAH1B1, PHGDH, PSMB6, RAC1, RDX, RPS20, RPS21, SERPINB6, TF, TPI1

Column: 41598_2024_51427_MOESM2_ESM.xlsx-12_shMfn1_DMSO_Jensen_Enrichr-Unnamed_85
Caption: DMSO and shMfn1 TMZ cells, respectively, detected in three replicates per condition (Supplementary Dataset **S1**)  Supplementary Dataset S1
Genes (37): ANXA2, ANXA5, ARCN1, ARPC2, ARPC4, CALU, CDK2, CORO7, CTSB, DCT, DDB1, ECM1, ENG, FASN, FN1, FSTL1, FUS, GAPDH, GNAS, GNB1, GPS1, HNRNPK, MMP14, NMT1, P4HB, PAFAH1B2, PSMA5, PSMB4, PTPRS, QSOX1, RPL13A, RPS23, RPS25, SERPINB6, STX12, SYNCRIP, TCP1

Column: 41598_2024_51427_MOESM2_ESM.xlsx-12_shMfn1_DMSO_Jensen_Enrichr-Unnamed_86
Caption: DMSO and shMfn1 TMZ cells, respectively, detected in three replicates per condition (Supplementary Dataset **S1**)  Supplementary Dataset S1
Genes (39): ACTL6A, AGRN, ATP6V1B2, CACYBP, CAPRIN1, CLTC, COPS6, CORO7, CYCS, DDB1, EEF1D, EIF2S1, GLOD4, GNAS, GPI, GRB2, GRN, GUSB, HINT1, HMGB2, HSP90AA1, HSPA4, MSN, PAFAH1B1, PAFAH1B2, PCNA, PGAM1, PPT1, PSMA5, PSMA6, PSMA7, PSMB5, PSMB6, RAB11B, RAC1, RPS27, RPS3A, TCP1, VIM

Column: 41598_2024_51427_MOESM2_ESM.xlsx-12_shMfn1_DMSO_Jensen_Enrichr-Unnamed_87
Caption: DMSO and shMfn1 TMZ cells, respectively, detected in three replicates per condition (Supplementary Dataset **S1**)  Supplementary Dataset S1
Genes (36): AGRN, AKR1A1, ALDOC, ANXA5, ATIC, ATP6V1B2, ATXN10, CALM3, CAPZA1, CPE, CRIP2, CTSD, CTSZ, GNB1, GNPTG, GSTP1, HMGB1, HNRNPC, HNRNPF, HSPA2, IDH1, MANBA, MCM2, PAFAH1B1, PLIN3, PSMA3, PSMA5, PSMA6, PSMB2, PSMB4, PSMB6, PYGB, RPS28, SOD1, SPTAN1, YWHAZ

Column: 41598_2024_51427_MOESM2_ESM.xlsx-12_shMfn1_DMSO_Jensen_Enrichr-Unnamed_88
Caption: DMSO and shMfn1 TMZ cells, respectively, detected in three replicates per condition (Supplementary Dataset **S1**)  Supplementary Dataset S1
Genes (36): AKR1B1, CACYBP, CANT1, CHMP3, CLIC1, COPE, CTSB, DBNL, ECM1, EEF2, GNAS, GSR, H4C1, MCM2, PHGDH, PLIN3, PSMA3, PSMA4, PSMA6, PSMB1, PSMB4, PSMB5, PSMB6, QDPR, RAN, RPL12, RPL27A, RPS23, SERBP1, SERPINB6, SUGT1, TF, TIMP2, TKT, TPT1, TSN

Column: 41598_2024_51427_MOESM2_ESM.xlsx-12_shMfn1_DMSO_Jensen_Enrichr-Unnamed_89
Caption: DMSO and shMfn1 TMZ cells, respectively, detected in three replicates per condition (Supplementary Dataset **S1**)  Supplementary Dataset S1
Genes (29): AGRN, ALDOA, ANXA2, CDV3, CHMP3, CLIC4, CPE, CRIP2, CTSB, DDB1, EIF3E, FLNA, GNG12, GOT2, GPI, GPS1, GRB2, HNRNPK, IMPDH2, PCNP, PKM, PSMA1, PSMA3, PSMA4, PSMB2, PSMB5, RAC1, SDF4, SYNCRIP

Column: 41598_2024_51427_MOESM2_ESM.xlsx-12_shMfn1_DMSO_Jensen_Enrichr-Unnamed_90
Caption: DMSO and shMfn1 TMZ cells, respectively, detected in three replicates per condition (Supplementary Dataset **S1**)  Supplementary Dataset S1
Genes (28): ACTC1, ALDOA, ASNS, ATP6AP1, CA6, CAP1, CDC42, ECM1, EEF1D, FSTL1, GNB1, GRB2, IGF2R, IMPA1, MFGE8, MMP14, PSMA1, PSMA2, PSMA5, PSMB1, PSMB2, PSMB5, PTPRS, RAB7A, RPL13, RPS20, RPS27, TPI1

Column: 41598_2024_51427_MOESM2_ESM.xlsx-12_shMfn1_DMSO_Jensen_Enrichr-Unnamed_91
Caption: DMSO and shMfn1 TMZ cells, respectively, detected in three replicates per condition (Supplementary Dataset **S1**)  Supplementary Dataset S1
Genes (31): ANXA2, ARPC2, CCT3, CLTC, CXCL10, DBNL, EEF2, FLNA, FLNB, GAA, GNAS, HNRNPC, HNRNPH1, MET, NASP, OAF, P4HB, PHGDH, PSMA2, PSMA4, PSMA6, PSMB1, PSMB2, PSMB4, PSMB6, RAB1A, RAB7A, RAN, RPLP0, SDF4, TCP1

Column: 41598_2024_51427_MOESM2_ESM.xlsx-12_shMfn1_DMSO_Jensen_Enrichr-Unnamed_92
Caption: DMSO and shMfn1 TMZ cells, respectively, detected in three replicates per condition (Supplementary Dataset **S1**)  Supplementary Dataset S1
Genes (29): ANXA5, ARPC3, CCT2, CLTC, CTSZ, FLNA, GANAB, GAPDH, GUSB, HNRNPF, HSPE1, LMNA, MMP14, NUCB1, OAF, PHGDH, PSMA1, PSMA3, PSMB4, PSMB5, RAB1A, RPL13, RPS2, RPS21, SNRPA1, STX12, TCP1, TF, TKT

Column: 41598_2024_51427_MOESM2_ESM.xlsx-12_shMfn1_DMSO_Jensen_Enrichr-Unnamed_93
Caption: DMSO and shMfn1 TMZ cells, respectively, detected in three replicates per condition (Supplementary Dataset **S1**)  Supplementary Dataset S1
Genes (29): ACTL6A, AGA, AKR1A1, ALDOA, ANGPTL2, ARPC2, CAPRIN1, CCT8, CD44, CDV3, CPE, FLNB, FUBP1, MMP14, NEO1, NPC2, OAF, OLA1, PABPC1, PSMA2, PSMB1, PSMB5, QSOX1, RPL13, RPS23, SOD1, STX12, TCP1, USP14

Column: 41598_2024_51427_MOESM2_ESM.xlsx-12_shMfn1_DMSO_Jensen_Enrichr-Unnamed_94
Caption: DMSO and shMfn1 TMZ cells, respectively, detected in three replicates per condition (Supplementary Dataset **S1**)  Supplementary Dataset S1
Genes (29): AGA, AHCY, AKR1A1, AKR1B1, ANGPTL2, APEX1, ATP6V1B2, CAPRIN1, CCT7, CDK2, CORO7, CTSD, ENG, FLNA, GAPDH, GNB1, MAPRE1, NRP2, NUDC, OAF, PSMA4, PSMB2, RAC1, RPL18, RPS2, TCP1, TKT, USP14, YWHAZ

Column: 41598_2024_51427_MOESM2_ESM.xlsx-12_shMfn1_DMSO_Jensen_Enrichr-Unnamed_95
Caption: DMSO and shMfn1 TMZ cells, respectively, detected in three replicates per condition (Supplementary Dataset **S1**)  Supplementary Dataset S1
Genes (29): AGA, AHCY, ALB, CACYBP, CCT8, CLIC1, CLIC4, COPE, DBNL, GAPDH, GNB1, LDLR, PAFAH1B2, PDXK, PLIN3, PPT1, PSMA1, PSMB1, RPL13, SERPINB6, SF3A1, SF3B3, SPTAN1, STRAP, SYNCRIP, TCP1, TKT, TYRP1, UBE2N

Column: 41598_2024_51427_MOESM2_ESM.xlsx-12_shMfn1_DMSO_Jensen_Enrichr-Unnamed_96
Caption: DMSO and shMfn1 TMZ cells, respectively, detected in three replicates per condition (Supplementary Dataset **S1**)  Supplementary Dataset S1
Genes (26): ACTL6A, ALDOC, CCT5, CD44, CHMP3, CTSB, DDB1, FLNA, GDI1, GNAS, GRB2, GSTP1, HINT1, IMPA1, MAPK1, MDH1, NMT1, PAFAH1B1, PAFAH1B2, PLIN3, PSMA2, RENBP, RPL12, RPL18, SLC3A2, TYRP1

Column: 41598_2024_51427_MOESM2_ESM.xlsx-12_shMfn1_DMSO_Jensen_Enrichr-Unnamed_97
Caption: DMSO and shMfn1 TMZ cells, respectively, detected in three replicates per condition (Supplementary Dataset **S1**)  Supplementary Dataset S1
Genes (28): ACTBL2, AKR1A1, ANGPTL2, ARPC1B, ATIC, ATP1A1, ATXN10, CALM3, CCT4, CDV3, DCPS, FLNB, GRN, HSP90AA1, HSPD1, MDH2, NUCB1, OAF, PAFAH1B1, PPT1, RAB7A, RPL11, RPL13, SDF4, SERPINB6, SF3A1, SLC3A2, TKT

Column: 41598_2024_51427_MOESM2_ESM.xlsx-12_shMfn1_DMSO_Jensen_Enrichr-Unnamed_98
Caption: DMSO and shMfn1 TMZ cells, respectively, detected in three replicates per condition (Supplementary Dataset **S1**)  Supplementary Dataset S1
Genes (29): ADSL, AGA, ANGPTL2, ASAH1, ATP1A1, CACYBP, CALU, CCT5, CST3, CYCS, DDB1, DYNC1H1, ENG, FLNB, GRN, GSR, HSPD1, IMPA1, MANBA, MAPRE1, MDH1, NAPA, PHGDH, RPLP0, RPS20, SRSF1, TCP1, TKT, VIM

Column: 41598_2024_51427_MOESM2_ESM.xlsx-12_shMfn1_DMSO_Jensen_Enrichr-Unnamed_99
Caption: DMSO and shMfn1 TMZ cells, respectively, detected in three replicates per condition (Supplementary Dataset **S1**)  Supplementary Dataset S1
Genes (29): ALDOA, ANGPTL2, ANXA2, ARCN1, ASAH1, CALM3, CCT4, CCT8, CDC42, CLTC, GNAS, GPNMB, GSTP1, HNRNPC, HSPA1L, HSPD1, MDH2, PAFAH1B2, PDXK, PSMA5, QSOX1, RAB1A, RENBP, RPL18, RPL36A, RPS2, SCRG1, SDF4, TPI1

Column: 41598_2024_51427_MOESM2_ESM.xlsx-12_shMfn1_DMSO_Jensen_Enrichr-Unnamed_100
Caption: DMSO and shMfn1 TMZ cells, respectively, detected in three replicates per condition (Supplementary Dataset **S1**)  Supplementary Dataset S1
Genes (29): AGA, AHCY, ARCN1, ATP6AP1, CBR3, CCL5, CCT5, CD44, CDC42, CPE, DBNL, DDB1, GANAB, GSR, GSTP1, MFGE8, PAFAH1B1, PHGDH, PSMA6, PSMC5, RAC1, RPL12, RPL18, RPS23, SAE1, STX12, SYNCRIP, TKT, UBE2K

Column: 41598_2024_51427_MOESM2_ESM.xlsx-12_shMfn1_DMSO_Jensen_Enrichr-Unnamed_101
Caption: DMSO and shMfn1 TMZ cells, respectively, detected in three replicates per condition (Supplementary Dataset **S1**)  Supplementary Dataset S1
Genes (28): ANXA5, ARCN1, ASAH1, CCT5, CRELD2, CYCS, DYNC1H1, ENG, GALK1, GANAB, GPNMB, GRN, GSTP1, HINT1, LMNA, PAFAH1B2, PHF5A, PSMA3, PSMA5, PSMC5, QSOX1, RPL11, RPL12, RPL18, RPS15A, RPS21, SF3A1, SPTAN1

Column: 41598_2024_51427_MOESM2_ESM.xlsx-12_shMfn1_DMSO_Jensen_Enrichr-Unnamed_102
Caption: DMSO and shMfn1 TMZ cells, respectively, detected in three replicates per condition (Supplementary Dataset **S1**)  Supplementary Dataset S1
Genes (28): ACTL6A, APEX1, ASAH1, ATP6AP2, COPE, CRMP1, CTSB, DYNC1H1, ENG, FABP5, FLNA, FSTL1, GPNMB, GRB2, MARCKSL1, NPM1, PAFAH1B1, PSMA1, PSMA6, PSMC5, PUF60, RAC1, RPL11, RPS27A, SF3A1, STX12, TUBA1A, TYRP1

Column: 41598_2024_51427_MOESM2_ESM.xlsx-12_shMfn1_DMSO_Jensen_Enrichr-Unnamed_103
Caption: DMSO and shMfn1 TMZ cells, respectively, detected in three replicates per condition (Supplementary Dataset **S1**)  Supplementary Dataset S1
Genes (28): ACTR1B, AKR1A1, APEX1, ATP1A1, CAP1, CDV3, CORO7, ENG, FSTL1, GRN, GSTP1, HSPD1, LDLR, MAPK1, MARCKSL1, MDH1, MDH2, NPM1, OAF, PCNA, PHF5A, PLAUR, PSMA4, PSMA7, PSMC1, RPS23, RPS27A, RPS3

Column: 41598_2024_51427_MOESM2_ESM.xlsx-12_shMfn1_DMSO_Jensen_Enrichr-Unnamed_104
Caption: DMSO and shMfn1 TMZ cells, respectively, detected in three replicates per condition (Supplementary Dataset **S1**)  Supplementary Dataset S1
Genes (26): ASAH1, CACYBP, CAPZA1, CCT3, CCT4, CDC42, COPE, EIF4H, FABP5, GPI, GRN, GSTP1, HSPD1, LDLR, MANBA, MDH1, MDH2, MMP14, NPM1, PSMA7, PSMB6, PSMC1, PTGES3, RAC1, RPL12, TCP1

Column: 41598_2024_51427_MOESM2_ESM.xlsx-12_shMfn1_DMSO_Jensen_Enrichr-Unnamed_105
Caption: DMSO and shMfn1 TMZ cells, respectively, detected in three replicates per condition (Supplementary Dataset **S1**)  Supplementary Dataset S1
Genes (26): ANGPT2, APEX1, ASAH1, CCT2, CCT4, CDC42, CLIC1, DDB1, GSR, GSTP1, HSP90AB1, ITGB1, MARCKS, MDH1, NPC2, PLIN3, PSMB4, PSMB6, PSMC2, PSMC5, RPL11, RPL12, RPL13, SORT1, STRAP, TPI1

Column: 41598_2024_51427_MOESM2_ESM.xlsx-12_shMfn1_DMSO_Jensen_Enrichr-Unnamed_106
Caption: DMSO and shMfn1 TMZ cells, respectively, detected in three replicates per condition (Supplementary Dataset **S1**)  Supplementary Dataset S1
Genes (26): ALDOC, ARCN1, CAPZA2, CCT3, CDV3, CRIP2, CST3, DBNL, EIF3L, FSTL1, GPI, GSR, GSTP1, MAPK1, MARCKS, MCM7, MET, PHF5A, PSMA5, PSMB4, PSMB5, PSMC1, RPS2, SERBP1, SORT1, STRAP

Column: 41598_2024_51427_MOESM2_ESM.xlsx-12_shMfn1_DMSO_Jensen_Enrichr-Unnamed_107
Caption: DMSO and shMfn1 TMZ cells, respectively, detected in three replicates per condition (Supplementary Dataset **S1**)  Supplementary Dataset S1
Genes (27): ALDOC, ANXA5, APEX1, ARCN1, CCT2, CCT8, CST6, EIF3L, FSTL1, GAPDH, GPC1, HDGF, HMGB2, NRP2, NUCB1, NUDC, PSMA6, PSMA7, PSMB5, PSMC2, PSMC5, RAB11B, RPL12, RPL15, RPS15A, TKT, TUBB4B

Column: 41598_2024_51427_MOESM2_ESM.xlsx-12_shMfn1_DMSO_Jensen_Enrichr-Unnamed_108
Caption: DMSO and shMfn1 TMZ cells, respectively, detected in three replicates per condition (Supplementary Dataset **S1**)  Supplementary Dataset S1
Genes (25): ACTL6A, AGRN, AGT, AKR1B1, APEX1, CD44, CLIC4, DBNL, GLOD4, HSPD1, MAD2L1, MAPK1, MAPRE1, PABPC1, PHF5A, PSMA4, PSMB2, PSMB6, PSMC1, RAB11B, RPL11, RPL18, RPS15A, SERBP1, SOD1

Column: 41598_2024_51427_MOESM2_ESM.xlsx-12_shMfn1_DMSO_Jensen_Enrichr-Unnamed_109
Caption: DMSO and shMfn1 TMZ cells, respectively, detected in three replicates per condition (Supplementary Dataset **S1**)  Supplementary Dataset S1
Genes (25): ACTL6A, AGA, AKR1A1, ALDOA, ANXA2, CCT7, CHPF, CSF1, CST3, DNAJA2, ENG, FABP5, FSTL1, GLOD4, HMGB1, HNRNPA2B1, HSP90AB1, NUCB1, PAFAH1B2, PSMA1, PSMB1, PSMB2, PSMB4, RPS27A, SOD1

Column: 41598_2024_51427_MOESM2_ESM.xlsx-12_shMfn1_DMSO_Jensen_Enrichr-Unnamed_110
Caption: DMSO and shMfn1 TMZ cells, respectively, detected in three replicates per condition (Supplementary Dataset **S1**)  Supplementary Dataset S1
Genes (28): ACTC1, AGRN, AKR1A1, APEX1, CACYBP, CCL5, CCT5, CD44, CDH2, DNAJA2, HDGF, HNRNPA1, MFGE8, NUCB1, OAF, P4HB, PCNP, PRMT1, PROS1, PSMA7, PSMB1, PSMB5, PSMC5, PTPRS, RAB7A, RPS27A, RPS3, YBX1

Column: 41598_2024_51427_MOESM2_ESM.xlsx-12_shMfn1_DMSO_Jensen_Enrichr-Unnamed_111
Caption: DMSO and shMfn1 TMZ cells, respectively, detected in three replicates per condition (Supplementary Dataset **S1**)  Supplementary Dataset S1
Genes (27): ACTL6A, CACYBP, CCT4, CHPF, CLTC, CSE1L, DCPS, EIF3A, FLNA, GPC1, KIF5B, KRT17, LDLR, LMNB1, MAPRE1, NUCB1, PAFAH1B1, PROS1, PSMB5, PSMB6, PSMC1, RAN, RENBP, RPS15A, RPS3, TCP1, TYRP1

Column: 41598_2024_51427_MOESM2_ESM.xlsx-12_shMfn1_DMSO_Jensen_Enrichr-Unnamed_112
Caption: DMSO and shMfn1 TMZ cells, respectively, detected in three replicates per condition (Supplementary Dataset **S1**)  Supplementary Dataset S1
Genes (26): CACYBP, CKB, CSE1L, ENG, FLNA, FLNB, GPC6, GPNMB, HNRNPA2B1, LAMP2, NPM1, P4HB, PAFAH1B2, PLIN3, PROS1, PSMB2, PSMB4, PSMC2, RBM3, RENBP, RPL10L, SERPINB6, SF3A1, SLC3A2, SNX12, VIM

Column: 41598_2024_51427_MOESM2_ESM.xlsx-12_shMfn1_DMSO_Jensen_Enrichr-Unnamed_113
Caption: DMSO and shMfn1 TMZ cells, respectively, detected in three replicates per condition (Supplementary Dataset **S1**)  Supplementary Dataset S1
Genes (24): AGA, AP2M1, ATP1A1, CD44, CSE1L, DDB1, EIF3A, FLNB, GM2A, HDGF, HNRNPA3, LMNA, PARK7, PSMB2, PSMB5, RAN, RPS2, RPS4X, RRM1, SERBP1, SERPINB6, SORT1, STRAP, STX12

Column: 41598_2024_51427_MOESM2_ESM.xlsx-12_shMfn1_DMSO_Jensen_Enrichr-Unnamed_114
Caption: DMSO and shMfn1 TMZ cells, respectively, detected in three replicates per condition (Supplementary Dataset **S1**)  Supplementary Dataset S1
Genes (22): ALDOC, CKB, DDB1, ENG, NUCB1, P4HB, PCNA, PLOD1, PPIL1, PSMA5, PSMA7, PSMB1, PTBP1, QSOX1, RAB11B, RPL10L, RPL13, RPS15A, RPS2, RPS27A, SH3GL1, TXNL1

Column: 41598_2024_51427_MOESM2_ESM.xlsx-12_shMfn1_DMSO_Jensen_Enrichr-Unnamed_115
Caption: DMSO and shMfn1 TMZ cells, respectively, detected in three replicates per condition (Supplementary Dataset **S1**)  Supplementary Dataset S1
Genes (22): AGA, AGRN, CDC42, CKB, FLNB, GSTP1, LDLR, NPM1, PARK7, PCNA, PSMA5, PSMA6, PSMB2, RAC1, RPL10A, RPS3, SOD1, SYNCRIP, TKT, TPM4, TUBB4B, VIM

Column: 41598_2024_51427_MOESM2_ESM.xlsx-12_shMfn1_DMSO_Jensen_Enrichr-Unnamed_116
Caption: DMSO and shMfn1 TMZ cells, respectively, detected in three replicates per condition (Supplementary Dataset **S1**)  Supplementary Dataset S1
Genes (21): AGA, AHCY, CHPF, FLNA, GALNS, GPC6, GPNMB, HINT1, HSPE1, IPO5, MAPRE1, NEO1, PLOD1, PSMA3, PSMA4, PSMA6, PSMB1, PTGES3, RPL12, RPL15, TPM1

Column: 41598_2024_51427_MOESM2_ESM.xlsx-12_shMfn1_DMSO_Jensen_Enrichr-Unnamed_117
Caption: DMSO and shMfn1 TMZ cells, respectively, detected in three replicates per condition (Supplementary Dataset **S1**)  Supplementary Dataset S1
Genes (23): ACP1, CBR3, CCL5, CCT8, CFL2, CRIP2, EFTUD2, FLNB, GSTP1, NUCB1, PAFAH1B2, PROS1, PSMA3, PSMA4, RPL10A, RPL15, RPL35A, RPS27A, RPS3, SOD1, SPR, STX7, TCP1

Column: 41598_2024_51427_MOESM2_ESM.xlsx-12_shMfn1_DMSO_Jensen_Enrichr-Unnamed_118
Caption: DMSO and shMfn1 TMZ cells, respectively, detected in three replicates per condition (Supplementary Dataset **S1**)  Supplementary Dataset S1
Genes (23): AGRN, ANGPT2, CD44, CFL2, CSE1L, CTSD, FLNA, FSTL1, GPC1, GPS1, HNRNPAB, IPO5, LAMP2, NUCB1, PDIA6, PKLR, PLIN3, PSMA1, PSMA4, RPL18, RPS2, RPS27A, SUMO2

Column: 41598_2024_51427_MOESM2_ESM.xlsx-12_shMfn1_DMSO_Jensen_Enrichr-Unnamed_119
Caption: DMSO and shMfn1 TMZ cells, respectively, detected in three replicates per condition (Supplementary Dataset **S1**)  Supplementary Dataset S1
Genes (22): CDH2, CKB, CLIC1, EEF1A1, ENG, FLNA, FLNB, FSTL1, GPC6, KHSRP, MDH1, NEO1, OAF, P4HB, PHF5A, PKLR, PSMA1, PSMB6, RPL10L, STRAP, TPD52, TPT1

Column: 41598_2024_51427_MOESM2_ESM.xlsx-12_shMfn1_DMSO_Jensen_Enrichr-Unnamed_120
Caption: DMSO and shMfn1 TMZ cells, respectively, detected in three replicates per condition (Supplementary Dataset **S1**)  Supplementary Dataset S1
Genes (23): ACLY, AGA, ALDOC, CFL2, CST3, CST6, DCPS, EIF3L, EIF5A, HSPA1L, MAPK1, MDH1, MDH2, NUDC, PARK7, PSMA2, RAB7A, RAN, RPS2, RPS7, TCP1, USP5, VIM

Column: 41598_2024_51427_MOESM2_ESM.xlsx-12_shMfn1_DMSO_Jensen_Enrichr-Unnamed_121
Caption: DMSO and shMfn1 TMZ cells, respectively, detected in three replicates per condition (Supplementary Dataset **S1**)  Supplementary Dataset S1
Genes (21): ADAM10, APEX1, CCT5, CKB, EEF1A2, GSR, HNRNPH1, HSP90AA1, LAMP2, LDLR, MDH2, PABPC1, PCNP, PLIN3, PLOD1, PSMB6, RPL15, SEMA4B, STX12, TPT1, USP5

Column: 41598_2024_51427_MOESM2_ESM.xlsx-12_shMfn1_DMSO_Jensen_Enrichr-Unnamed_122
Caption: DMSO and shMfn1 TMZ cells, respectively, detected in three replicates per condition (Supplementary Dataset **S1**)  Supplementary Dataset S1
Genes (21): AGA, ALDOA, CCT4, CHMP4B, CST3, CYB5A, GRN, GSR, LAMB1, PCOLCE, PDCD6IP, PRMT1, PSMB4, PSMC2, RPL10A, RPS27A, RPS8, STRAP, TCP1, TPD52, TUBB4B

Column: 41598_2024_51427_MOESM2_ESM.xlsx-12_shMfn1_DMSO_Jensen_Enrichr-Unnamed_123
Caption: DMSO and shMfn1 TMZ cells, respectively, detected in three replicates per condition (Supplementary Dataset **S1**)  Supplementary Dataset S1
Genes (20): ACLY, ACTL6A, AGT, ALDOC, ANXA2, BZW1, CBR3, HNRNPA2B1, LDLR, MFGE8, PCNA, PSMB4, PSMB5, RPL15, RPS6, RPS7, SNRPE, SORT1, STRAP, TUBB4B

Column: 41598_2024_51427_MOESM2_ESM.xlsx-12_shMfn1_DMSO_Jensen_Enrichr-Unnamed_124
Caption: DMSO and shMfn1 TMZ cells, respectively, detected in three replicates per condition (Supplementary Dataset **S1**)  Supplementary Dataset S1
Genes (20): AGT, ATP6AP1, CACYBP, EIF3H, ERP44, FKBP4, GSR, GSTP1, HIC2, IPO5, MAPRE1, PABPC1, PKLR, PSMB1, PSMB2, RPS27A, SF3A1, SOD1, TKT, USP5

Column: 41598_2024_51427_MOESM2_ESM.xlsx-12_shMfn1_DMSO_Jensen_Enrichr-Unnamed_125
Caption: DMSO and shMfn1 TMZ cells, respectively, detected in three replicates per condition (Supplementary Dataset **S1**)  Supplementary Dataset S1
Genes (20): ANXA5, CD44, CDH2, EIF3E, ERP44, LDLR, LMNA, MAPRE1, MDH1, NPM1, PAFAH1B2, PGD, PPIB, PROCR, PSMB1, PSMC5, RPL12, RPS3A, RPS8, SGTA

Column: 41598_2024_51427_MOESM2_ESM.xlsx-12_shMfn1_DMSO_Jensen_Enrichr-Unnamed_126
Caption: DMSO and shMfn1 TMZ cells, respectively, detected in three replicates per condition (Supplementary Dataset **S1**)  Supplementary Dataset S1
Genes (20): ACLY, ACTC1, ATP6AP2, CD44, CFL2, CRIP2, EIF3F, FABP5, FLNA, LMNA, MDH2, NUCLEOLIN, PAFAH1B1, PAFAH1B2, PKLR, PSMC5, RPS6, SAFB, TPD52L2, VCL

Column: 41598_2024_51427_MOESM2_ESM.xlsx-12_shMfn1_DMSO_Jensen_Enrichr-Unnamed_127
Caption: DMSO and shMfn1 TMZ cells, respectively, detected in three replicates per condition (Supplementary Dataset **S1**)  Supplementary Dataset S1
Genes (18): CD44, EIF3C, ENG, FABP5, FLNA, FSTL1, GSR, HIC2, LAMP2, MDH1, NUCB1, RHOG, RPL13, SERBP1, SOD1, SORT1, SRSF2, YWHAZ

Column: 41598_2024_51427_MOESM2_ESM.xlsx-12_shMfn1_DMSO_Jensen_Enrichr-Unnamed_128
Caption: DMSO and shMfn1 TMZ cells, respectively, detected in three replicates per condition (Supplementary Dataset **S1**)  Supplementary Dataset S1
Genes (21): AKR1A1, ATP6V1A, DDB1, EIF3A, FKBP4, FLNB, HDGF, HSPA1L, NAPA, NUCB1, NUCLEOLIN, P4HB, PAFAH1B1, PGD, PSMB6, PTGES3, RPL13, SERBP1, STX12, TPD52, TUBB4B

Column: 41598_2024_51427_MOESM2_ESM.xlsx-12_shMfn1_DMSO_Jensen_Enrichr-Unnamed_129
Caption: DMSO and shMfn1 TMZ cells, respectively, detected in three replicates per condition (Supplementary Dataset **S1**)  Supplementary Dataset S1
Genes (20): ACLY, AGRN, AGT, ARCN1, ATXN10, COPB2, CST3, EIF3B, ENG, FLNB, MDH2, NUCB1, PCNA, PLAUR, PSMA5, RPS2, RPS7, SRSF2, SRSF6, STX12

Column: 41598_2024_51427_MOESM2_ESM.xlsx-12_shMfn1_DMSO_Jensen_Enrichr-Unnamed_130
Caption: DMSO and shMfn1 TMZ cells, respectively, detected in three replicates per condition (Supplementary Dataset **S1**)  Supplementary Dataset S1
Genes (19): AGA, AGRN, AHCY, ARCN1, CSF1, EIF3A, FKBP4, GSR, HIC2, NME1, PCNP, PPIB, PSMA6, PSMC5, RAB7A, SCRG1, SF3B3, USP5, VCP

Column: 41598_2024_51427_MOESM2_ESM.xlsx-12_shMfn1_DMSO_Jensen_Enrichr-Unnamed_131
Caption: DMSO and shMfn1 TMZ cells, respectively, detected in three replicates per condition (Supplementary Dataset **S1**)  Supplementary Dataset S1
Genes (18): CCT8, COPA, CSF1, DNAJC3, ERP44, GSTP1, NUCLEOLIN, PCNA, PHF5A, PROS1, PSMA3, PSMB5, RPS8, SNRPA, SRSF6, STX12, TPT1, TUBB4B

Column: 41598_2024_51427_MOESM2_ESM.xlsx-12_shMfn1_DMSO_Jensen_Enrichr-Unnamed_132
Caption: DMSO and shMfn1 TMZ cells, respectively, detected in three replicates per condition (Supplementary Dataset **S1**)  Supplementary Dataset S1
Genes (17): AGT, APEX1, CSE1L, FKBP3, GRN, GSTP1, KPNB1, MMP14, PROS1, PSMB2, PSMC5, RPL12, RPL18, RPS6, SFPQ, SRSF2, TSG101
